Paper: PMC11143203 (part 2 of 3)
Source: Rummagene, which extracts columns of genes from supplementary tables. Genes are given as human symbols even where the study used another organism, and not in the table's order.

Column: 41422_2024_945_MOESM14_ESM.pdf-29-SELENOK
Genes (38): SNRPA1 TMEM123 CALM1 CD5 BCAS2 RPL24 RCC1 RSL24D1 ATP6V0C RPL19 RPS19 SLC39A8 RPLP1 SKI EIF4G2 KLF10 MAP3K2 COPS2 RPL26 RPL36 RPS13 ATP1B1 H2AC19 TOM1 HNRNPA1 STRAP MAPK1IP1L TOMM5 PMEPA1 PLP2 PDCD4 CCDC59 RBM38 RPS29 RPL18 RWDD1 RANGAP1 TOMM20

Column: 41422_2024_945_MOESM14_ESM.pdf-30-ITGAV
Genes (38): PRKRA RPL38 DHRS3 DDX39A IL21R STING1 NR4A3 RPL5 MYH9 AQP3 CTSL CHRAC1 RANBP2 RNF19A SGK1 EIF4H NUP58 CLK1 RELA CNOT1 SLCO4A1 PIK3IP1 TAMALIN TRA2B GGA2 SRSF2 SMAD7 RARA SYAP1 TPPP PLIN2 MACO1 DHX9 IFNGR1 DDX47 REL NCBP2AS2 BZW1

Column: 41422_2024_945_MOESM14_ESM.pdf-31-ABLIM1
Genes (38): LPAR2 TP53BP2 HIF1A BAG3 RCL1 RBM8A CREM RNPS1 TP53INP2 HNRNPUL1 LEPROTL1 KANSL2 MAPKAPK2 CDK5RAP1 KLF9 AKAP17A PSMD7 AGO2 CCNL1 PRDM1 NR3C1 CIB1 GADD45A RNF166 SNRK TGFBR3 BPGM ARPC5L LRRFIP1 SMPD4 CCNK JOSD1 CD4 SIVA1 CHD1 EPHA4 KRR1 STX11

Column: 41422_2024_945_MOESM14_ESM.pdf-32-ATP1B3
Genes (39): CTDP1 NUP98 CACYBP PMAIP1 GPCPD1 RNF138 CBLL1 IFRD1 HNRNPDL SLC5A6 DCP1A RORA EEF1D MFHAS1 G3BP2 GPR183 VPS37B MAGOH RNF168 ETV3 YARS1 SLC25A36 PDZD8 RBM17 U2AF1 YTHDF2 IGFBP4 NOL7 USP3 PELI2 MORF4L1 AHNAK SAMSN1 RBM34 SPTBN1 NFATC1 CDC42 SEC61G VDAC2

Column: 41422_2024_945_MOESM14_ESM.pdf-33-LTBP4
Genes (39): LEMD3 MSL2 JAZF1 FOXO1 ITPKB OXCT1 CXCL16 GLUL DUSP10 GLTP UBE2B SCAND1 RPSA CCDC12 CUL1 ICOS RELL1 EIF5 DSE UBE2J1 GNAO1 NXT1 JUNB IL4R SCML1 HSP90AB1 MRPL9 EHD4 ZFP36L1 CNOT6L RAC1 CAMK1D ZNF410 SRGN ANK3 TSN PERP SELENOT TRMT10C

Column: 41422_2024_945_MOESM14_ESM.pdf-34-STAU1
Genes (38): TNFRSF10B TSC22D2 PABPC4 CCNI GSPT1 SORBS3 RAP2B DNAJC2 ATG14 FURIN WDR37 ATP5MJ GRK5 USP12 CRY1 PIM1 GAB2 H1-2 CMSS1 TGIF1 METAP2 BUD23 ATP6V1G1 FUS MCUB PPP1CB CWC15 SSH2 OSER1 OSBPL8 HNRNPM RAB5C BCCIP ELOC VDAC1 BRD1 RIOK3 INSIG1

Column: 41422_2024_945_MOESM14_ESM.pdf-35-IRF2BPL
Genes (39): SETD2 TOE1 SRRT RAB5A HERPUD2 CTR9 CENPN OASL SF3B6 TWF1 ILF2 ANKHD1 MT2A BUD31 TBC1D15 KDSR PTGER4 PLXND1 FXYD7 ZFAND2A CDK11A NELL2 PNO1 PLEKHA2 AKIRIN1 ANKRD12 YTHDC1 PLEKHO1 SLC38A1 TIMM23 BLTP3B CENPC RNF114 BMAL1 EZR RALA CSDE1 USP38 EMC7

Column: 41422_2024_945_MOESM14_ESM.pdf-36-AMD1
Genes (38): UQCRFS1 FBXO34 KRT10 METRNL SLC22A5 CNOT2 PTS CAMLG PTPMT1 BCLAF1 ABCA1 CD55 SLC12A7 FAM133B NAMPT NLRP3 TXNDC11 BCL6 ZC3H15 ZNF326 NOP58 ZDHHC7 SLC3A2 ID2 BNIP2 TOP1 CDK16 OTULINL RNF145 SKP1 MADD HERPUD1 BRD9 STARD7 ZBTB1 PPP2CA RAMAC GNA13

Column: 41422_2024_945_MOESM14_ESM.pdf-37-COPS8
Genes (38): GTPBP4 SLC1A5 SLC71A1 TCF25 GET4 CGRRF1 PCIF1 SLC25A3 BIRC2 EIF5A SYPL1 NCF1 EIF4A3 RNF11 KMT2E PTTG1IP DENND3 EIF1AD ZEB1 CCDC6 RB1CC1 NGDN POLB GPR132 MAP2K3 SLC6A6 NUP54 NFKBIZ PLEC UNC119 BLOC1S2 NDRG1 RIC8A PRDX6 H1-4 CIRSR FBXO7 PPP3CC

Column: 41422_2024_945_MOESM14_ESM.pdf-38-ARGLU1
Genes (38): SF3B2 EHD1 DIPK2A ELL CNOT8 ELMO1 XBP1 HAUS2 WDR43 ITGB1 PLEKHM1 SF3B1 MTCH1 TUBB4B DNAJC9 PSPC1 SLC38A2 RAB2A RCE1 RFTN1 AZIN1 FAM32A H1-3 UBE2G1 VAPA PRELID3B PSME4 CMC2 RSL1D1 FOSL2 DUSP12 RABGGTB RBM48 RBM22 PSMD6 WDR45B BBC3 TMEM87A

Column: 41422_2024_945_MOESM14_ESM.pdf-39-RFX2
Genes (39): EMB FXR1 SUCO MAPRE1 SOD2 DNAJC3 SAFB2 PAPOLA KCTD20 LDLRAD4 PRRC2C RIOK1 STK17A ASB6 AFF4 OAT WTAP CTPS1 MGAT4A JMJD6 CDC123 SPCS3 RBM25 U2AF2 YME1L1 CD83 DCTN4 SMNDC1 SERINC1 TNFSF8 PITHD1 DSTN MRM3 PPP1R2 PPP1R16B TUT4 SLC35E1 FNBP4 RNH1

Column: 41422_2024_945_MOESM14_ESM.pdf-40-NFKB2
Genes (39): H4C3 SELENOM PPP6C CD4 SMCO4 RCAN3 BCL7B CXCL13 GATA3 PLEKHB2 NR3C1 IL6R COX16 TSHZ2 CTLA4 KAT6A TENT2 ICA1 CDK11B DEGS1 TIAM1 TMEM183A FKBP5 PARP8 SRRM2 PASK JAK1 BCOR LGALS8 ANKLE2 TNFRSF4 COPS3 EIF1AX CORO1B TOX2 CXCR5 RALGAPA1 BRIX1 IL6ST

Column: 41422_2024_945_MOESM14_ESM.pdf-41-TBC1D4
Genes (36): SESN3 IGFBP4 BATF LAT CTSB TCF7 ARID5B CD40LG FXYD5 ANKRD55 NMB RNASET2 LIMS1 ARMH1 CD200 SRGN CD84 IL21 ICOS TIGIT FBLN7 THADA GK PDCD1 MAF BTLA TOX FAAH2 DGKA CPM ITM2A PPP1CC RNF19A LY96 SLC9A9 MAGEH1

Column: 41422_2024_945_MOESM14_ESM.pdf-42-CD28
Genes (37): HINT1 LEF1 METTL8 SH3TC1 RPL7 SFXN1 NFATC1 EIF3E POU2AF1 VOPP1 CCR7 CMTM8 TNFSF8 CMTM7 CNIH1 SPOCK2 ST8SIA1 TMEM123 PHTF2 ACTN1 KIAA0319L NUDT16 CYSLTR1 TBXAS1 TNFAIP8 TMEM243 SOCS3 TLK1 KLRB1 NAP1L4 PTPN13 RILPL2 SERINC5 LIMS2 FYB1 PTPRC LIMA1

Column: 41422_2024_945_MOESM14_ESM.pdf-43-C10orf54
Genes (39): TNFRSF18 PIK3IP1 SPINT2 UCP2 ANP32B BBLN MYL6B PIM2 INPP4B TESPA1 CD27 ZNRF1 MYCBP2 PHACTR2 SELL TP53INP1 CCDC167 STING1 H2AZ1 NPDC1 PIP4P2 GMFG AHI1 PGM2L1 ETV6 CCR4 CHN1 IRAG2 ITK ELAPOR1 GPRIN3 CD5 SLA TNIK PBXIP1 LRRC8D JUNB SEPTIN6 NDUFV2

Column: 41422_2024_945_MOESM14_ESM.pdf-44-ZNF281
Genes (39): LDHB ISCU CCDC50 STAT3 RPL23 FYB1 FCMR RACK1 CLNS1A NAP1L1 SOD1 SARAF SESN1 HMGN1 ADI1 LPAR6 JAK3 IL16 SNX6 EPSTI1 SMAP2 TRAT1 PPP2R5C PPP1R2 RPL13A IFI16 ADD3 ARID5A SNX9 SH2D1A ELF1 RAP1A MAL ELMO1 APP HMGB2 N4BP2L2 IPCEF1 NINJ2

Column: 41422_2024_945_MOESM14_ESM.pdf-45-SOCS1
Genes (36): ZFP36L1 YWHAB PRDX2 FOXP1 HIF1A CYTH1 RBPJ GYPC GPX1 RHOG ADSL PPM1M SGK1 PEBP1 COA1 CHMP7 GIMAP4 GADD45G PARP1 FBXO32 ATP5MC2 ATP5MG CEMIP2 DDX17 RPS17 NABP1 NDUFB1 DNPH1 RPS11 SH3KBP1 PNISR NOP53 MSI2 SEC11A ST13 GLCCI1

Column: 41422_2024_945_MOESM14_ESM.pdf-46-ATP5E
Genes (36): ETS1 IKZF3 CD27 GZMK RPS20 AKAP13 IL10 HLA-A CD38 EVI2B SYPL1 NAB1 CYLD CD59 P2RY10 PFN1 PDCD1 GIMAP4 SIAH2 VMP1 GZMA CORO1A CST7 ZNF331 PLIN2 CTLA4 RABGAP1L CNN2 CD74 NBEAL1 MTHFD2 GIMAP7 ELOB RESF1 BIRC3 ITGB2

Column: 41422_2024_945_MOESM14_ESM.pdf-47-RAC2
Genes (39): ACTG1 GMFG ATP5IF1 CHI3L2 CAPZB PSMB8 APOBEC3G DENND2D PSMB10 CXCR3 CLIC1 PSMB9 CCDC167 CD3E C12orf75 HLA-C HAVCR2 CD28 SUB1 LAG3 CTSC LIMD2 TMSB4X ARPC3 YWHAB ISG20 CXCR6 PLAAT4 APOBEC3C TAP1 F2R ARHGDIB LCK ACTB PPM1G CYBA COTL1 ATP5F1E SIT1

Column: 41422_2024_945_MOESM14_ESM.pdf-48-RNF213
Genes (37): CFL1 GBP4 GBP5 ARID5B SUMO2 MAD1L1 UBE2L6 JPT1 CSK GIMAP5 GBP1 CD2 LYST HMOX1 CD3D PTPRCAP RGS1 MYL6 TNFRSF14 IKZF3 SEM1 CD4 COX6B1 CD81 CARD16 CSTB CORO1B EOMES TMSB10 IL32 CARHSP1 GBP2 HLA-E TNFRSF1B LIME1 FCMR WIPF1

Column: 41422_2024_945_MOESM14_ESM.pdf-49-PARK7
Genes (37): RAB37 RHOG IRF1 SHISA5 DYNLL1 S1PR4 VAMP5 MAF PSME2 ARPC1B ANXA5 LY6E SELPLG PLEK EPSTI1 ATP5MC2 TIMD4 DUSP4 LAT STAT1 DTHD1 SCAMP2 PSMB3 PRF1 CCR2 SASH3 NHERF1 CD79B LMNB1 PYCARD OAZ1 MYL6B CCR5 PSME1 HCST ARPC2 PPP1CA

Column: 41422_2024_945_MOESM14_ESM.pdf-50-CMTM7
Genes (38): CDC25B TMEM258 DECR1 OPTN SLFN5 CTSB GABARAP SERF2 UBL5 WDR1 LITAF HLA-F FERMT3 AP2S1 IFI6 GPX7 IQGAP2 ITM2A ATP5MF GYPC PPP4C SAMD3 AIP LIMS1 IFITM1 CD70 PCED1B UQCR10 GALM HNRNPLL TLE5 NINJ2 CASP4 HCLS1 PRKCQ IFT25 FKBP1A PPP1R18

Column: 41422_2024_945_MOESM14_ESM.pdf-51-CLDND1
Genes (37): PRDX1 PGAM1 ITGAL AP3S1 WNK1 GIMAP1 CD5 CHST12 DYNLRB1 ATP5F1C HIGD2A PSMA5 MVP BATF STX11 CAP1 HDAC1 BLVRA PTMS RAB27A JAK3 TRIR TPM4 SNX29 CADM1 PIK3R5 MAT2B TMBIM6 CALM3 SH2D1A PRDM1 TIGIT GNB2 IFI35 GIMAP2 TOX RASAL3

Column: 41422_2024_945_MOESM14_ESM.pdf-52-GABARAPL2
Genes (38): LAMTOR4 CYBC1 MRPL10 LBH HNRNPF TRAFD1 TENT5C DNPH1 EIF3G GPSM3 ATP5MJ SEPTIN1 TWF2 ACP5 NDUFC1 BCL3 GK RESF1 ANXA11 SQOR TRAF3IP3 BIN1 ELOVL5 COX8A DRAP1 ATP5F1B PYHIN1 TRAPPC1 PSMD8 TSPO BICDL1 SEPTIN9 DOK2 PTTG1 ATP5MC3 CD247 DBI DUSP2

Column: 41422_2024_945_MOESM14_ESM.pdf-53-SLC1A4
Genes (36): FKBP8 BBLN PRR5L ETS1 ZNF706 COX5A NDUFA2 CHCHD5 RHOF PSMB6 TBCB CACYBP DGKZ LSP1 PSMB2 IRF4 H3-3A CLTA TALDO1 STK17A ELOB ATP5F1D GTF3C6 BTN3A2 PKM RHOA PIM2 ACTR3 NUCB2 ITGA4 NOP10 NDUFA1 CD6 NCKAP1L UCP2 GPKOW

Column: 41422_2024_945_MOESM14_ESM.pdf-54-SEC11A
Genes (39): RABGAP1L ARHGAP30 ZYX DEF6 SP110 MDH2 ARF5 CUTA NDUFB4 RNF149 SSR2 SLAMF1 MT1F SH3BGRL HACD4 YARS1 CBLB CDK2AP2 APOL6 NELFCD XAF1 MPG SKAP1 ATP5MG CD47 PPP2R1A COX6C JAKMIP1 SAMHD1 ANP32A MT1X NDUFS2 TRPC4AP DNM2 NAP1L4 ATP6V0E2 ATP5PD IRF2 PBXIP1

Column: 41422_2024_945_MOESM14_ESM.pdf-55-TIMM17B
Genes (38): POP4 TKT NDUFB9 HLA-DMA ATP5MK ARL4C CDC42SE1 GRK6 CCM2 GIMAP6 ATP5PF CASP1 MTHFD2 SMCHD1 TC2N SYNE2 FYB1 CD82 SLC25A5 BAX ATP5F1A TBC1D10C RASGRP1 RALY ZAP70 PPIA PRKCB YPEL3 RIPOR2 RCSD1 WAS CD99 ORAI1 NFATC3 SYTL2 PAM ZBP1 CD2BP2

Column: 41422_2024_945_MOESM14_ESM.pdf-56-SKA2
Genes (39): GSDMD HDIP1 ARPC5L IL10RA NDUFB11 IRF7 NAPA GNG5 SLAMF6 IFI27L2 IL16 GTPBP8 RBCK1 CTSS FMNL1 COX7A2 TXNDC17 OGDH ARHGAP45 IGBP1 IDH2 RNF214 DENND1C UBALD2 ARPC5 PTPRJ TECR RAB29 AURKAIP1 RBX1 PPP1CC MYH9 SLC44A2 SYNRG ANXA6 PSMA3 HINT1 MYO1F GPRIN3

Column: 41422_2024_945_MOESM14_ESM.pdf-57-RAC1
Genes (37): HSP90AB1 RBIS NME1 RNASEH2B UBXN1 TNFSF9 RGS10 TMEM256 R3HDM4 APOBEC3H RAB1B CEBPD SUN2 FABP5 RASGRP2 ENO1 C11orf98 SEPTIN6 RAN PIK3CD NFATC2 RPS27L FHIP2A GAPDH NRBP1 NCOR1 FLNA TNFRSF18 BTG3 RTRAF LMAN2 PKM RBM38 EID1 GLG1 ETFB ATP2B4

Column: 41422_2024_945_MOESM14_ESM.pdf-58-TNFRSF4
Genes (39): NHP2 PARK7 PDIA6 DDX21 SERBP1 LDHA PRMT1 EIF5A BZW2 TPI1 PAICS CTLA4 RANBP1 CCT5 EBNA1BP2 DCTPP1 NOP16 SNRPE BATF PRDX1 YBX1 VDR NPM1 SMS COX5A DNPH1 PPA1 NPM3 PGAM1 CALR C1QBP ATP1B3 TNFRSF9 GTF3C6 CHCHD2 MRTO4 PSMA7 FABP5 TXNDC17

Column: 41422_2024_945_MOESM14_ESM.pdf-59-TIMM13
Genes (38): DKC1 SRM PSMB3 MRPS12 CCT6A POLD2 MRPL4 SOD1 PSME2 MTHFD2 PSMA3 MRPS7 PHB1 TIMM50 MRPL24 IMPDH2 CCT2 GPATCH4 NDUFV2 SNRPG FKBP1A NAMPT PSMD8 HSPD1 AIMP2 PFDN6 ZNRD2 WARS1 PSMB6 VDAC1 CCT3 ILF2 MIF PRDX4 NUCLEOLIN SNRPD1 TOMM40 NDFIP2

Column: 41422_2024_945_MOESM14_ESM.pdf-60-ZNF593
Genes (39): TXN SDF2L1 SNX9 SEC61B MRPL3 EIF6 RBPJ NOLC1 RPA3 POMP COA6 GTPBP4 PSMA2 TNFRSF25 MRPL15 NUTF2 SYNGR2 NME2 FARSA TFRC PES1 MRPL52 PSMC2 DDX54 BOP1 ALDOA GLRX3 TIMM23 SEC11C FAM174C EIF3I NDUFS6 IFRD2 RPIA SNRPB BANF1 CCDC86 MAP2K3 FKBP4

Column: 41422_2024_945_MOESM14_ESM.pdf-61-PSMD1
Genes (39): PSME3 SNU13 RRP1 TMEM147 GBP2 MRPS23 RRS1 SYNCRIP RRP7A GNL3 UQCRQ TNIP2 YIF1A EXOSC5 RELB PUM3 NOP10 RUVBL2 RRP15 CDK4 TIMM8B GGCT PIM3 MRPL11 SHMT2 TMEM208 SNRPF TRIB1 HSPE1 UQCC2 GABPB1 TRAP1 COA4 PSMD14 PSMC4 LAMTOR5 NDUFAB1 MRPL14 EIF2S1

Column: 41422_2024_945_MOESM14_ESM.pdf-62-FTSJ1
Genes (39): ZBTB32 IARS1 YWHAE NOP14 MRPS26 DCAF13 CD82 DESI1 MRPL51 HSD17B10 EIF5B PSMA4 DDX56 PRELID1 PSMB7 CYC1 AAMP ISOC2 HNRNPR RBX1 ETF1 ESF1 FARSB DNAJB11 PSMC3 SLIRP PSMD13 CTPS1 NAA20 RANGAP1 PA2G4 LYRM4 ATIC TIMM10 POLR2H STIP1 SLX9 REXO2 CAMK1

Column: 41422_2024_945_MOESM14_ESM.pdf-63-NOP56
Genes (38): ZPR1 HPRT1 PSMB2 CD59 LAP3 MRPL17 AK2 ATP5MC1 CCDC47 SRPRB PSMD11 PYCR1 EBI3 TAF9 GART PMVK MYDGF NINJ1 SNRPC SLC25A5 PARVB MRPL13 GNG5 SLC3A2 MANF MTFP1 PAK1IP1 BTF3L4 MRPL36 MRPL47 EIF3J WDR77 PDAP1 PPIA DUSP4 TUFM EIF4A1 PUF60

Column: 41422_2024_945_MOESM14_ESM.pdf-64-DPP3
Genes (39): TIMM17A ARPP19 POLR2I MLEC ATAD3A APEX1 DCUN1D5 NFKB2 WDR18 PRELID3B LRRC59 ITPA PSMA6 TNFRSF1B TCERG1 AKR1A1 COPZ1 PSMD7 ALG3 PELI1 KPNA2 CCT7 PDCD1 BCCIP ANP32E PSMD3 ADSL NOP2 AHSA1 SDHB SRP68 PDCD5 MACROH2A1 ENY2 GNL2 MRPL20 HNRNPC CCT8 WDR43

Column: 41422_2024_945_MOESM14_ESM.pdf-65-ERCC1
Genes (39): SEC61G UBE2N MRPS34 ATOX1 HSPA4 ALG5 NDUFA2 PSMB1 MRPL37 CDC123 HSPBP1 STOML2 NUDT5 WDR46 RPF2 MRPL32 IMP4 BBLN DPM2 EIF4G1 SEH1L CCT4 SNRPA MOB1A GRWD1 GFUS CCDC124 COX6A1 EEF1E1 TYMP RUVBL1 NDUFB7 BOLA3 LSM6 TMED9 COX20 RSL1D1 TMEM167A DDX39A

Column: 41422_2024_945_MOESM14_ESM.pdf-66-C20orf27
Genes (37): TXN2 CD151 RRP9 SRSF9 HSBP1 DCPS ABCF1 PPIL1 TRAF1 XRCC5 NDUFA11 MRPL57 SAR1B TMEM126A LYPLA1 SSRP1 ZC3H15 PRDX3 METAP2 SDC4 ERH SPG21 CDV3 TSPAN17 MRPL21 TMEM70 MRPS16 SSBP1 ADRM1 EIF4E TXNL4A ABCE1 PHPT1 NOP58 AHCY MRPS35 ZNF706

Column: 41422_2024_945_MOESM14_ESM.pdf-67-CD2BP2
Genes (39): GSTO1 OSTC SRA1 DNAJC2 HSPA9 MTCH2 PSMD2 UQCRFS1 FUBP1 NCBP2 CNIH1 NOC2L FBL NSFL1C BRIX1 RPL22L1 NDUFB2 DAZAP1 STX11 HNRNPAB CYCS PDHA1 SRP72 CFLAR C19orf53 ANP32A MT2A HNRNPD MRPS15 VCP ORMDL2 EXOSC7 NOB1 PSMB5 MICOS13 GAR1 MRPL27 NFKB1 UTP4

Column: 41422_2024_945_MOESM14_ESM.pdf-68-PFKP
Genes (39): QTRT1 COX17 COPS6 GTF2A2 COX7A2 CTSB CHMP4B RTCB CLNS1A PSMG2 ELP5 RNF181 SNRPA1 YARS1 ARL5A PSMA5 FDPS COPE DPH2 ZBED2 KDELR2 PRPF40A SLC25A3 POLR1C VPS25 IL2RA PPM1G PWP1 SNRNP70 MTHFD1L CHCHD1 NDUFA13 SF3A3 TRUB2 AURKAIP1 HM13 PSMC6 NASP SLC35B1

Column: 41422_2024_945_MOESM14_ESM.pdf-69-NDUFAF8
Genes (39): GK PTMA SLC27A2 CD320 NDUFS3 PFDN2 PRPF19 PGD MTHFD1 TRMT1 PSMA1 MDH1 TIAM1 DIMT1 GNA15 TIMM9 NIFK HDIP1 TCP1 PSMD4 TIGIT CIAO2B AGFG1 NCLN DNPEP LYPLA2 LAGE3 MICOS10 SFXN4 CIAO1 TOMM22 MAGOH HNRNPA3 SUB1 SF3B4 CHMP2A ELAVL1 CHD4 PHLDA1

Column: 41422_2024_945_MOESM14_ESM.pdf-70-GDI2
Genes (39): LTV1 GSPT1 PDIA4 RNASEH2C FUNDC2 PSMC1 IL21R SNRPB2 G3BP1 APRT USP14 RBFA DNAJC15 PGK1 ARF6 MRPS6 WDR12 TUBA1C TOP1 CCDC167 NDUFA6 METTL1 UBA2 STRAP COX7B LSM7 UQCRC2 NDUFB6 POLR2E ATP5MC3 RPL26L1 NELFE NUDC SDF4 MAP1LC3A GRPEL1 HNRNPM TUBB LARP4

Column: 41422_2024_945_MOESM14_ESM.pdf-71-BIRC3
Genes (36): ARF4 NICOL1 PRKAR1B HSPA8 RBM8A TKT LIMA1 ILF3 THOC7 SNRNP40 NDUFAF3 IRF4 GRSF1 MRPL28 MCTS1 LSM5 MRPS25 CLTA ARL3 SNRPD3 PNO1 PPP4C DNAJC7 RNPS1 POU2F2 RNH1 LSM4 CLPP SF3B6 SH2D2A TBC1D4 POLR3H FKBP2 NDUFAF2 HBS1L TRAF3

Column: 41422_2024_945_MOESM14_ESM.pdf-72-ZMAT2
Genes (39): NDUFB3 SF3B5 RILPL2 DARS1 NDUFC2 TSR1 FUOM SRGN NAB2 DDX18 PSMD6 RCC1 SLC25A39 SLC1A5 MAF ICOS UQCRC1 TARS1 ARID5B SFPQ TOMM5 DDB1 GTF3A CRELD2 EIF2S2 HDAC2 RPN1 OLA1 AK6 MRPL12 TMED3 ENSA NDUFB4 RPN2 TM2D3 RAD23A UTP18 ATXN10 NOC4L

Column: 41422_2024_945_MOESM14_ESM.pdf-73-LMAN1
Genes (39): PPIF MRPL23 EWSR1 BLVRA CMSS1 EMG1 CKS2 IMMT POLR2L XRCC6 KCNN4 IGFLR1 SRPK1 AP2M1 PHACTR2 HDDC2 COX6C IL27RA NDUFS8 EMC4 SET XRN2 ANXA7 CANX SRI YDJC LMAN2 HSP90B1 SURF4 GPR137B SNF8 NAP1L1 ROMO1 SEC13 PIGT YWHAQ DYNLL1 NOL7 STAT5A

Column: 41422_2024_945_MOESM14_ESM.pdf-74-MRPS17
Genes (39): PDCD6 RBM17 PDHB HNRNPK DGUOK MAGOHB CDK6 ODC1 PFN1 MRPL41 LAMTOR1 TNIP3 RAB27A PPAN EIF3A SLC43A3 PTGES3 CDK2AP2 SFXN1 PTGES2 HNRNPU SND1 NDUFB8 PTBP1 DNAJA2 BUD23 COXFA4 GNG4 MYL6 HYOU1 MYL6B DDX10 KDM6B NPDC1 ANAPC11 JTB PTPN7 MAT2A MDH2

Column: 41422_2024_945_MOESM14_ESM.pdf-75-SRSF3
Genes (39): LSM3 CALM2 AP2S1 SERPINB9 ECHS1 SERF2 ZNF580 JARID2 WDR36 EIF1AX LSM1 RHOG SUMO2 NDUFC1 POLE4 POLR2K PAM HIF1A P4HB HNRNPDL SRSF2 NMB WDR83OS CACYBP STAT3 EIF3D IL21 CISD3 SFT2D1 PARP1 HNRNPF ATP6V0B NDUFS5 RBM3 HSPA5 CD200 TXNL1 PSMB8 VASP

Column: 41422_2024_945_MOESM14_ESM.pdf-76-MAGEH1
Genes (38): SQLE LSM2 ARPC2 BST2 TPM4 TUBA1B FDFT1 CALM3 GALM HNRNPA1 RNF19A LDHB AGK CCND2 PPIB SUMO1 TOX NAA10 PRDX2 BCL2L1 DBI F5 TNIP1 SPCS2 BZW1 LTA NDUFA12 GADD45G RPS17 DUSP5 UBE2L3 CDC37 NDFIP1 GPX4 PPP1CC SIAH2 WDR1 CCL20

Column: 41422_2024_945_MOESM14_ESM.pdf-77-DDOST
Genes (39): HMGN1 ANP32B JPT1 NFKBID ID3 LIMS1 OAZ1 SLC16A3 ARMH1 REL PTP4A3 SEM1 PDIA3 TRMT112 ISCU GPI ACTB EDF1 HSPB1 ATP5F1B ATP5MF COX6B1 CD83 GADD45A TMEM258 UQCRH TPM3 NFKBIA POU2AF1 IL1R2 MT1E LAIR2 CLEC2D GHITM PSMC5 UBE2D3 TAP1 TRAF4 APOBEC3G

Column: 41422_2024_945_MOESM14_ESM.pdf-78-BTLA
Genes (38): UCP2 LAG3 RPLP0 COX8A ATP5MC1 CTSC ENTPD1 IL2RG ARPC1B NFATC1 COX5B NDUFAF8 ICA1 IER3 TALDO1 PPP1CA PAK2 ACTR3 NUDT1 NDUFB9 EIF3M ETV7 GEM ITM2A CRTAM CHCHD10 PHB2 RHOA RPL23 ATP5F1A AHI1 RTRAF APOBEC3C CSF2 PEBP1 IL4I1 SKP1 SH2D1A

Column: 41422_2024_945_MOESM14_ESM.pdf-79-CREM
Genes (32): ATP5F1C CTSH ATP5F1D ATP5MC3 GZMB MYC CD70 LMNA CD7 BCL2A1 XCL2 ELOB ATP5F1B ATP5MJ ATP5MC2 ATP5MF TNFSF8 RGCC COTL1 SELENOH RPS2 ATP5MK EMP3 HMGA1 XCL1 ACTG1 ATP5PF TNFSF14 CXCL13 ELOC RGS16 ABRACL

Column: 41422_2024_945_MOESM14_ESM.pdf-80-ATP5E
Genes (36): IL2RA GLRX PELI1 SELL CARD16 CCR8 ARID5B TNFRSF1B ICA1 RTKN2 TNFRSF4 RGS1 CD4 TIGIT MAST4 FOXP3 IL1R2 CORO1B B2M BATF CD27 LAIR2 PBXIP1 RACK1 CTLA4 LTB HLA-A IL32 IKZF2 UGP2 STAM UCP2 SAT1 PIM2 TBC1D4 TNFRSF18

Column: 41422_2024_945_MOESM14_ESM.pdf-81-DNPH1
Genes (38): ADTRP HTATIP2 FAS MAGEH1 GADD45A GK FCMR CCR4 GBP2 ICOS CMTM6 GBP5 PMAIP1 FANK1 F5 HACD1 CTSC S100A4 SAMHD1 LAYN IL6R CD79B ZC2HC1A SUMO2 PHTF2 RPS27L NCF4 IKZF4 SPOCK2 TMSB10 RHOG ETV7 SLAMF1 CD28 SOD1 TOX2 NAMPT NDUFV2

Column: 41422_2024_945_MOESM14_ESM.pdf-82-MAF
Genes (37): DUSP16 BIRC3 ENTPD1 IL1R1 TPP1 PRDX2 CMTM7 USP15 LY96 HPGD HS3ST3B1 ISG20 PRDM1 BEX3 CD74 CCNG2 TNFRSF9 RAP1A OAZ1 CCM2 IL10RA SEPTIN6 PRDX1 ARPC1B CALM3 TRIB1 EPSTI1 RHBDD2 DUSP4 ZC3H12D SPATS2L FXYD5 CACYBP CD247 PPM1G YWHAB STING1

Column: 41422_2024_945_MOESM14_ESM.pdf-83-SOCS3
Genes (36): SLC16A1 YPEL2 HAPLN3 TYMP CTSB LTA LIMA1 PHACTR2 CUL9 CNST SRGN INPP1 ACP5 SNX9 TLK1 ARHGDIB CD59 UBE2B CREM SQSTM1 NCOR2 FAM184A MYL6 SMAP2 HOXB2 SH3BGRL BTG3 POU2F2 PTTG1 FTL PSAP ENO1 IL6ST TTN UQCRB TNIK

Column: 41422_2024_945_MOESM14_ESM.pdf-84-SETD7
Genes (38): REXO2 RAB11FIP1 CRADD CTSA SDF4 CUTA VAV3 DYNLRB1 KCNN4 ADI1 SIRPG OAS1 CASP1 SCAND1 VMP1 ICAM3 SGMS1 CHST7 IL2RB HNRNPLL MGST2 SKAP1 COX8A ACTA2 BACH1 FBLN7 TNIP1 IL12RB2 PKM TIAM1 NINJ2 IL21R FCRL3 CD320 TXN LGALS3 THEM4 CFLAR

Column: 41422_2024_945_MOESM14_ESM.pdf-85-SEC11C
Genes (37): EPHX2 IL2RG ARL6IP5 ZNF101 MAT2B HLA-DRB1 FRMD4B COX5A NICOL1 CIRBP SFT2D1 PIK3IP1 NDUFC1 GTF3C6 RNF213 THADA TRAF3 HPRT1 CCDC167 IFI6 GPX1 HERC5 INPP5F DGKA FOXP1 AKIP1 GMFG SYNGR2 SEC14L1 TMBIM6 SMS APLP2 SMCHD1 FAAH2 ABI1 UBC NABP1

Column: 41422_2024_945_MOESM14_ESM.pdf-86-COX17
Genes (39): SESN3 SUSD3 UXS1 GLCCI1 KAT2B MX1 NAB1 SLC44A2 VAMP5 TXNDC11 CD70 RHOH P2RY10 HSDL2 LAPTM4A ID3 LIMS1 COXFA4 ATP13A3 PMVK ISCU ZNF292 UBE2D2 ANTXR2 PIM3 ATP1B1 LRP10 FAM110A METTL8 KDSR NCOA3 NDFIP1 DOK2 CPNE2 MAD1L1 BBLN NDUFB1 HLA-DMA ICAM2

Column: 41422_2024_945_MOESM14_ESM.pdf-87-ZBTB38
Genes (38): SELPLG BCL3 BCL2 BAX SYNE2 ATP6V0E1 OGDH LAX1 PCED1B GALM LEF1 SGTB GOLGA8B COX5B NSD3 PAK2 TENT5C FKBP1A TFRC UGCG CNIH1 PHLDA1 NOP58 IPCEF1 OPTN VAMP8 ZC3H7A HLA-DQB1 TNIP2 ATOX1 NOP10 ISG15 CTSS ATP5IF1 CSK CD58 MIIP SHMT2

Column: 41422_2024_945_MOESM14_ESM.pdf-88-STAT3
Genes (38): RASGRP1 IGFLR1 HLA-DRB5 RCAN3 ATP5F1E NIBAN1 CDKN1B CISH S1PR4 TNFRSF25 CMTM3 ETS1 TPR PTP4A3 TRIB2 SLA HDIP1 MAN1A2 RNF145 R3HDM4 NPC2 STAT1 LYPLA1 ELOVL5 NDUFA13 TMEM60 RAB10 TULP4 CHMP2A AKIRIN2 MRPS6 UBE2N PSMB3 PRNP CAST GRINA PARK7 MYO5A

Column: 41422_2024_945_MOESM14_ESM.pdf-89-PAIP2
Genes (39): MTHFD2 OTUD5 ANXA7 HDAC7 TIMP1 WSB1 YWHAH ITK TSPAN5 MAP1LC3A AQP3 TACC3 TECR GCHFR LAT ASXL1 CCR6 CLTA VOPP1 ATP5ME STX11 GADD45G TBCA ANKRD12 USP48 SNX5 JAK1 RACK1 CASP8 TNFRSF14 EZR FOXN3 NOP53 TRIR ZNRF1 PHPT1 ATP5PO DDB2 PGM2L1

Column: 41422_2024_945_MOESM14_ESM.pdf-90-CSF1
Genes (36): CTLA4 TIGIT ELOB ITGB1 NDUFB8 KLRD1 BCL2L1 RHOC IL2RA SIT1 ATP5MG CRTAP ATP5MF TBC1D4 IFNAR2 TNFRSF18 SNX20 NT5C RAB33A ZNF706 NECAP2 CARD16 TMEM154 SH3KBP1 ATP5MJ BATF TRAF1 TNFRSF4 ATP5MC2 HLA-DQA1 FOXP3 IKZF2 ARPP19 FYB1 SLAMF1 AP1S2

Column: 41422_2024_945_MOESM14_ESM.pdf-91-ENTPD1
Genes (38): LAYN GLCCI1 SSBP4 BCL2L1 IGFLR1 CMTM3 ABI3 NCF4 GBP5 CD160 GOLGA8B ITGAE ACP5 RNF187 RTKN2 PHTF2 TNFRSF1B PTTG1 PHLDA1 ITGA1 HOPX STAM FAM110A CCDC69 CYBC1 TOX FASLG LAIR2 DNPH1 CXCR6 CTSC NDUFB5 CD27 CSF1 SIRPG ARID5B UGP2 ASB2

Column: 41422_2024_945_MOESM14_ESM.pdf-92-DENND1C
Genes (38): TRIB2 TLK1 FMNL1 POU2F2 GPR174 YPEL3 CCND2 ZBTB38 CD8A RBKS CASP1 NAMPT CD28 PTPN22 IL32 STN1 CSK SH3BP1 LAIR1 NEDD9 CDIP1 PSMA5 PIM2 MAST4 CSNK2B SPRY1 IL10RA RAB8B GNAI2 RIN3 RCSD1 TSPAN5 ATP5MC1 CORO1B HOXB2 BCL2 IL6R GPR15

Column: 41422_2024_945_MOESM14_ESM.pdf-93-TOX2
Genes (37): ZC3H12D TRAF1 UBE2V1 GBP2 LIMS1 SDHD LASP1 SET F5 BPTF BUB3 RASGRP1 PTPN6 YWHAH NOP10 IKZF3 SAMHD1 PCED1B CCR6 ASXL2 CDK2AP2 ATP5PB POLD4 RAP1A XCL1 SLA LIMA1 SELPLG LSM2 ICOS IL2RB GADD45A MAT2B OLFM2 TMEM35B GLRX MAPKAPK3

Column: 41422_2024_945_MOESM14_ESM.pdf-94-PPP1R18
Genes (38): SASH3 SELENOW EPSTI1 CTCF PBXIP1 SOCS1 PMVK KLRC3 CD7 WNK1 CHURC1 OSTF1 GRK6 TPP1 NSMCE3 CALHM2 MAP2K2 ACTA2 FKBP1A ZFP36L1 JUND ECH1 LTA LPXN TSC22D4 TRAF3IP3 DIAPH1 TMIGD2 RHOG UCP2 ROCK1 TNFRSF14 TPM4 ARPC1B NDFIP2 ADTRP NABP1 CAPG

Column: 41422_2024_945_MOESM14_ESM.pdf-95-BIRC3
Genes (36): MAGEH1 CAP1 PIM3 PSMB10 H1-10 TNIK GLUD1 CKLF RGS1 RHOH MAP3K8 PAK2 PTMS CLDND1 CCR8 ARHGAP9 LTB KIR2DL4 IL1R2 TNFSF9 MAF SH3BGRL FCMR ATP5MF IL16 ZNF331 RAB11FIP1 CISH LBH SYNGR2 SEM1 STAT1 XCL2 CREM WASHC3 CMTM6

Column: 41422_2024_945_MOESM14_ESM.pdf-96-CDKN1B
Genes (39): BTG2 ZAP70 ARL6IP5 SERPINB9 TNIP3 NFKBIZ SLC12A6 ATP5MC3 CALM3 SEPTIN6 NR4A1 TRIB1 ACTR3 WDR1 ZC2HC1A FYN SAT1 ID3 NHERF1 CCL4 RNASEK SAMSN1 SH2D2A LCP2 SELENOH RESF1 ACTB APBB1IP NR4A2 TRIP12 TUBB PHACTR2 ANKRD44 CCR4 GEM GK CD70 BBLN KLRC2

Column: 41422_2024_945_MOESM14_ESM.pdf-97-BCL3
Genes (36): PRR13 LCK RPS27L SEPTIN1 EVL CKS2 ETV7 LAT CCL4L2 OAZ1 IFNG CD177 PFN1 EIF4G3 SKAP1 RAC2 PGAM1 GABARAP CORO1A ATP5IF1 ACTG1 TTN BRK1 DUSP2 BEX3 HCLS1 PTPRCAP TNFRSF9 DUSP1 FYB1 PKM ATP5F1D JAK1 PTPRC LAG3 CD247

Column: 41422_2024_945_MOESM14_ESM.pdf-98-INSIG1
Genes (24): H3-3A ATP5MG IER2 HMGN2 MT-ATP8 KLF6 PPP1R15A ATP5MC2 CD69 TRIR CD3E JUN CCL3L1 FOS ATP5F1E LSP1 FOSB IL10 HSPA8 CRIP1 PCBP1 HNRNPK PNRC1 SRSF7

Column: 41422_2024_945_MOESM14_ESM.pdf-99-BRD2
Genes (36): EGR1 TAF1D CD44 SRSF11 DUSP1 SERTAD1 DNAJB1 RBM8A ARGLU1 VCP TUBA1A RPL22L1 SPSB3 NFKBIA YME1L1 FUS GADD45B H3-3B HNRNPA0 JUND SRSF2 RBM39 SRSF3 SQSTM1 CCNL1 SF1 RPP21 FNBP1 RSRP1 DNAJA1 ATF4 TUBB4B EIF5 TRA2B EIF4A2 DDX3X

Column: 41422_2024_945_MOESM14_ESM.pdf-100-CITED2
Genes (38): RGCC RBM25 NEU1 SLC38A2 EIF4A1 CHD2 BCLAF1 C12orf57 UBB HNRNPDL SRSF5 STK17B EIF4A3 PARP8 AMD1 SRSF10 H2AX PAXX ARHGAP4 MCL1 ZC3HAV1 TSC22D3 TNF ODC1 MT-ND2 TUBA4A TMC8 PPP2R5C SNRNP70 AKNA RSRC2 SLC2A3 TBCC ZFAND5 WSB1 DDX17 IDS HSP90AB1

Column: 41422_2024_945_MOESM14_ESM.pdf-101-ADGRE5
Genes (37): CIRBP SAT1 PPP1R10 HSPA5 IFRD1 HSPB1 MBNL1 SBDS H4C3 BTG2 GNG2 GLUD1 PNP MT-ND1 TC2N YPEL5 EHD1 FNBP4 PRP4K TAGAP NASP AAK1 MAPRE2 DDX5 HERPUD2 CDC42EP3 ARHGEF1 CLK1 TUBA1B HNRNPH1 SMARCA5 ARL4C NFATC2 TNFAIP3 PRPF38B SYNE2 EPC1

Column: 41422_2024_945_MOESM14_ESM.pdf-102-POLR2A
Genes (36): SCML4 RBM33 PLK3 JMJD1C KDM2A UTRN CSRNP1 MT-ND3 NFKBIZ GLS LENG8 TUBA1C MYADM NKTR PTGER4 MT-ND5 CSKMT HSPH1 MT-ND4 CCNH HSP90AA1 SOCS1 INPP4B MYLIP NR4A1 TRA2A MACF1 RALGAPA1 CD69 HSPA1A AKAP9 ZFP36 JUNB MT-ND6 KLF2 GOLGA8B

Column: 41422_2024_945_MOESM14_ESM.pdf-103-AHNAK
Genes (34): IER5 DDIT3 ARL4A ID2 ASXL1 MIDN RHOB TOB1 MLLT3 ANXA2R PCF11 TSPYL2 MT-CO3 OFD1 MKNK2 ZC3H12A ZFP36L1 HSPA1B ERN1 SLC20A1 MARCKSL1 MT-CYB CDK17 WDR74 MT-ND4L TP53I13 IVNS1ABP H1-10 CDKN2AIP NFKBIB OGA RCC1 AHR DNAAF2

Column: 41422_2024_945_MOESM14_ESM.pdf-104-ZFP36L2
Genes (36): KDM6B PNRC1 ZBTB20 TRIM28 SYNE1 TSC22D2 FAM53C HEXIM1 MT-ATP6 BORCS5 NOP56 ABHD5 BTG1 NXF1 ATF3 SLC1A5 UBE2S RHOT2 DDX3Y RGS2 KLF10 CCNL2 TLE4 C6orf62 ANKRD36 SLC52A2 PKN2 RBM6 CHMP1B MAPK8IP3 EIF1 PBX4 ANKRD13D TOB2 PPP1R15B NR4A3

Column: 41422_2024_945_MOESM14_ESM.pdf-105-IRF2BP2
Genes (31): SKIL NDRG1 MBNL2 LUC7L ARIH1 MYBL1 HSPA8 ANKRD36B TUBB2A CXCR4 DUSP6 NFKBID SFI1 INTS6 TMEM107 NABP1 NUFIP2 CDC14A TARS3 NR4A2 ANXA1 TBX21 DDIT4 ANKRD36C MT-ATP8 PER1 DUSP2 H2AC25 MT-CO1 DIPK2A MT-CO2
